Paper: PMC5870114
Source: Rummagene, which extracts columns of genes from supplementary tables. Genes are given as human symbols even where the study used another organism, and not in the table's order.

Column: mmc4.docx-0-Regulatory_elements
Genes (51): DDIT3, EGR1, ELF2, ELSPBP1, FOXJ2, FOXN1, FOXQ1, GATA1, GATA2, GATA3, GFI1B, HIF1A, HMGA1, HOXA7, HSF1, HSF2, IRF1, LEF1, MAZ, MECOM, NFE2L1, NKX3-1, NR1H4, NR6A1, PATZ1, PAX2, PAX3, PAX6, PBX1, PITX2, POU3F2, PPARA, PPARG, SF1, SOAT1, SOX5, SREBF1, SRY, STAT1, STAT3, STAT5A, TBP, TEAD2, TLX2, TP53, USP7, WT1, YY1, ZBTB6, ZNF143, ZNF628
